Paper: PMC13781865
Gene lists read by software from the paper's tables and supplementary files (Rummagene). Names were converted to human gene symbols, whatever the organism studied; row order is not kept.

Column: v1.xml-Table_3-CNV_position_hg19_or_Gene
Genes (10): ANKFY1 COL4A3 COL4A4 COL4A5 CUBN NBAS NUP160 SLC12A1 SLC12A3 SLC3A1

Column: 41525_2026_588_MOESM1_ESM.pdf-0-Gene
Genes (7): ANKFY1 COL4A3 COL4A4 CUBN NBAS NUP160 SLC12A3

Column: 41525_2026_588_MOESM2_ESM.xlsx-CAKUT-Unnamed_2
Genes (13): CEP290 EYA1 GANAB GLA HNF1B HUWE1 LRP2 NRIP1 PAX2 PBX1 PKHD1 WT1 ZMYM2

Column: 41525_2026_588_MOESM2_ESM.xlsx-Proteinuria-SRNS-Unnamed_2
Genes (22): ANKFY1 COQ8B CUBN DKC1 FGA FN1 INF2 LRP2 MMACHC MYH9 NPHS1 NPHS2 NUP107 NUP160 NUP93 PAX2 SGPL1 SMARCAL1 STING1 TRIM8 TRPC6 WT1

Column: 41525_2026_588_MOESM2_ESM.xlsx-Cystic_ciliopathies-Unnamed_2
Genes (9): GANAB NEK8 NPHP3 PKD1 PKHD1 RPGRIP1L TTC21B UMOD WDR19

Column: 41525_2026_588_MOESM2_ESM.xlsx-Glomerulonephritis-Unnamed_3
Genes (14): ATP7B CFH CFHR1 CLCN5 COL2A1 COL4A1 COL4A3 COL4A4 COL4A5 FOXP1 LAMA5 MVK MYO1E TREX1

Column: 41525_2026_588_MOESM2_ESM.xlsx-Renal_tubular_disease-Unnamed_3
Genes (15): ABCG2 ATP6V0A4 AVPR2 CFTR CLCN5 CLN6 GLA HBB POLE REN SCNN1B SLC12A3 SLC4A1 SLC5A2 WDR72

Column: 41525_2026_588_MOESM2_ESM.xlsx-CKD_of_unexplained_cause-Unnamed_3
Genes (18): ATP7B C3 CEP290 COL4A3 COL4A4 COQ8B GNAS INVS LTBP3 MMACHC NBAS NPHS2 PAX2 RPGRIP1L SALL1 SLC25A13 WDR35 WT1
